Paper: PMC4699366
Source: Rummagene, which extracts columns of genes from supplementary tables. Genes are given as human symbols even where the study used another organism, and not in the table's order.

Column: 13059_2015_840_MOESM2_ESM.xlsx-Table_S1-Supplementary_Table_S1
Genes (463): ABCB5, ACAN, ACVR2B, ADAMTS15, ADAMTS9, ADAMTSL3, ADRB1, AKAP12, AKNAD1, AKR1B10, AKR1C1, AKR1C4, ALDH1A1, ALDH1A3, ANK2, ANKFN1, ANKRD31, ANKRD33, APOB, APOBEC3A, APOBEC3A_B, APOBEC3B, AQP3, ARC, ARG1, ARNT2, ASCL2, ASIC2, ASIC3, ASNS, ASPA, ASPG, ASPRV1, ASTN1, ATP10A, ATP10B, BCAM, BEX2, BHLHE41, BIRC5, BMP4, BMPER, BST2, C1QL2, C1orf115, CACNA1D, CALB1, CALB2, CALHM5, CALML3, CALML5, CAMK2B, CAPN8, CARD11, CASP14, CCL22, CCN5, CCR1, CCR2, CD83, CDC20, CDCA3, CEL, CES1, CFAP61, CGNL1, CHAC1, CHP2, CHST6, CHST9, CLCA4, CLDN16, CLDN17, CLDN23, CLDN6, CLIC5, CMKLR2, CNST, COL15A1, COL22A1, COL3A1, COL7A1, COQ10A, CPE, CPVL, CRIP2, CRLF1, CRTAC1, CRTAM, CSF2RB, CSMD2, CST1, CTSK, CX3CL1, CXCL10, CXCR1, CXCR2, CXCR4, CYP2C18, CYP4B1, CYP4F3, CYSTM1, DAGLA, DCAF12L1, DCN, DCT, DDIT3, DDX43, DEPP1, DHDH, DIAPH3, DIPK1C, DLGAP5, DLL4, DNER, DPP4, DSCAML1, DYNLRB2, EEF1A2, ELOVL3, EMX1, ENDOU, ENPP4, EPHB6, EPO, EPPK1, ERICH5, ESM1, FA2H, FABP3, FABP7, FAM13C, FAM178B, FAM241B, FAM25C, FAM25G, FAM3D, FANCD2OS, FBXO43, FCGBP, FGD3, FGF14, FGFR3, FGFRL1, FIBCD1, FLG, FLG2, FLNC, FMOD, FOXD1, FOXE1, FOXF1, FOXN1, FXYD6, GAB3, GAD1, GADD45G, GAL, GALNT12, GAN, GBA2, GBP6, GDA, GDPD2, GFRA1, GIPR, GLIS1, GLRX, GOLGA6A, GOLT1A, GPC6, GPR160, GPR17, GPR68, GPR85, GPSM3, GRIA1, GRID1, H1-1, H2BC14, H3C2, H3C8, H4C1, H4C9, HAP1, HKDC1, HLX, HMCN1, HNMT, HPGD, HTRA4, IGFBP6, IGFL1, IGFN1, IGLON5, IGSF23, IL12A, IL13RA2, IL17REL, IL1A, IL1R2, IL1RAPL2, IL32, IL33, IL38, IL40, IL9R, INSYN2B, IRAK2, IRF4, ITGBL1, IYD, KCNAB3, KCNB1, KCNE5, KCNJ11, KCNJ12, KCNJ15, KCNJ18, KCNJ5, KCNK13, KCNS1, KCTD11, KCTD7, KIF20A, KISS1, KITLG, KLF14, KLF15, KLHDC7B, KLK13, KLRC4-KLRK1, KLRK1, KPLCE, KREMEN2, KRT1, KRT10, KRT12, KRT13, KRT20, KRT23, KRT24, KRT4, KRTAP4-2, LAMB4, LAT2, LBH, LCE6A, LCN2, LGR6, LMCD1, LNX1, LONRF2, LOXHD1, LSP1, LUZP2, LY6D, LY6G6C, LYPD2, MAPK11, MAT1A, MAT2A, MB, MCF2, MCF2L, MDGA1, MDGA2, MFNG, MGARP, MKI67, MLIP, MOXD1, MPZ, MRNIP, MX2, MXRA5, MXRA8, MYBL2, MYH15, MYRF, NEFL, NEK5, NFE2, NHLRC1, NKAIN1, NKD2, NNMT, NPW, NPY1R, NR4A1, NRIP3, NRN1L, NTNG1, NTNG2, NTRK2, NTSR1, NWD2, NXPH3, OMG, OPN1LW, OPN1MW, OPN1MW2, PADI1, PADI2, PCSK2, PCSK5, PCYT1B, PDGFRA, PEG10, PGCKA1, PHYHIPL, PIF1, PIK3C2G, PIP5K1B, PLA2G3, PLAAT3, PLAUR, PLK1, PLPPR4, PLPPR5, PLXNC1, PMFBP1, POSTN, PPARGC1A, PPP1R16B, PPP1R1B, PRDM9, PROX1, PRSS22, PRUNE2, PSAPL1, PSAT1, PSG2, PSG7, PSORS1C2, PSRC1, PSTPIP1, PTCHD1, PTF1A, PTGS1, PTPRH, RAB37, RAD51AP2, RASSF4, RCSD1, RELB, RFLNA, RGS2, RGS9BP, RND1, ROPN1, RPL10, RSPH10B, RSPH10B2, RUNDC3A, RUSC2, S100A3, S100A7, SAA1, SAA2, SAA2-SAA4, SACK1C, SCARA5, SCN4B, SCN7A, SCUBE2, SELENBP1, SEMA3G, SEMG2, SERPINA12, SERPINA9, SERTAD4, SGSM1, SH3GL3, SHC3, SKIDA1, SLAMF8, SLC16A7, SLC24A4, SLC2A10, SLC2A5, SLC34A3, SLC39A2, SLC40A1, SLC43A2, SLC5A1, SLC5A8, SLC6A17, SLC7A11, SLC7A2, SMARCA2, SMARCA4, SMOC1, SMPDL3B, SNAI1, SNORC, SOWAHC, SPANXN5, SPATA2L, SPINK1, SPINK7, SPRR2G, SPRR4, SPSB4, SRD5A2, ST6GAL2, ST8SIA4, STC1, STMN3, STYK1, SV2B, SYN1, SYT8, SYTL2, TAFA3, TCF7, TDRD10, TDRD5, TEX12, TEX28, TGFB2, TGM5, TH, THBS2, THEMIS2, TICRR, TM4SF19, TMC1, TMC5, TMC7, TMEM119, TMEM132D, TMEM266, TMEM63C, TMPRSS11B, TMPRSS11D, TMPRSS6, TMT1A, TNC, TNFRSF18, TNFSF15, TNNI2, TNNT3, TNS1, TP53AIP1, TRPV6, TSLP, TSPAN15, TXNRD1, UNC13A, UNC5B, VEPH1, VIT, VRTN, VTCN1, WDR97, WNT1, WNT6, ZBTB7C, ZEB1, ZNF662, ZNF681, ZNF804A

Column: 13059_2015_840_MOESM2_ESM.xlsx-Table_S2-Supplementary_Table_S2
Genes (214): ACAN, ADAMTSL3, ADRB1, AKR1C1, AKR1C4, ALDH1A1, APOBEC3A, APOBEC3A_B, ARC, ARG1, ASCL2, ASIC2, ASNS, ASPRV1, ASTN1, BCAM, BIRC5, C1orf115, CALB1, CALB2, CALHM5, CALML3, CAPN8, CASP14, CCL22, CCN5, CCR1, CCR2, CDC20, CDCA3, CEL, CES1, CFAP61, CHAC1, CHP2, CLDN17, CLIC5, CMKLR2, CNST, COL15A1, CPVL, CRTAC1, CSMD2, CXCL10, CXCR1, CXCR2, CXCR4, CYP2C18, DEPP1, DHDH, DIAPH3, DLGAP5, DPP4, ELOVL3, ENDOU, ENPP4, EPHB6, ERICH5, FABP3, FAM241B, FAM25C, FAM25G, FCGBP, FLG, FLNC, FMOD, FOXD1, FOXE1, FOXF1, GADD45G, GAL, GALNT12, GBP6, GDA, GLIS1, GLRX, GOLT1A, GRIA1, GRID1, H2BC14, H3C2, H3C8, H4C1, H4C9, HAP1, HKDC1, HMCN1, HNMT, IGFBP6, IGFN1, IGLON5, IL12A, IL17REL, IL1A, IL1R2, IL32, IL33, IL38, IL9R, INSYN2B, IRAK2, KCNE5, KCNJ12, KCNJ18, KCNJ5, KCNK13, KCNS1, KCTD11, KIF20A, KLK13, KPLCE, KRT10, KRT23, KRT24, LAT2, LBH, LCE6A, LCN2, LNX1, LSP1, LY6G6C, MAT1A, MCF2, MDGA1, MFNG, MGARP, MKI67, MPZ, MYBL2, NEFL, NEK5, NFE2, NTNG1, NTSR1, NWD2, PADI1, PCYT1B, PDGFRA, PEG10, PGCKA1, PHYHIPL, PIF1, PIK3C2G, PLA2G3, PLAAT3, PLK1, PLPPR5, PMFBP1, PPP1R1B, PRDM9, PSG2, PSG7, PTCHD1, PTGS1, RELB, RGS2, RUNDC3A, RUSC2, S100A3, S100A7, SCN4B, SCN7A, SCUBE2, SELENBP1, SEMA3G, SERPINA12, SERPINA9, SERTAD4, SH3GL3, SKIDA1, SLAMF8, SLC24A4, SLC2A10, SLC2A5, SLC40A1, SLC5A1, SLC5A8, SLC7A11, SLC7A2, SMOC1, SMPDL3B, SOWAHC, SPANXN5, SPINK1, SPINK7, SPRR2G, SPRR4, ST6GAL2, STMN3, SYN1, TDRD5, TEX12, TGM5, THBS2, TICRR, TM4SF19, TMC1, TMC5, TMEM63C, TMPRSS11B, TMPRSS6, TMT1A, TNFSF15, TP53AIP1, TRPV6, TSPAN15, VEPH1, VTCN1, WNT1, WNT6, ZEB1, ZNF662, ZNF681, ZNF804A
